Gene lists read by software from the paper's tables and supplementary files (Rummagene). Names were converted to human gene symbols, whatever the organism studied; row order is not kept.

Genes (18): RYR2, ACTA2, MYH6, TNNI1, RUNX1, SCN5A, MYL7, PLN, GAPDH, HAPLN1, ATP2A2, CACNA1C, NKX2-5, KCNJ2, MYL2, MYH7, TNNI3, DAB2
Column: main.nxml-Table_1-Genes

Paper: PMC11010450
